Paper: PMC11252747
Gene lists read by software from the paper's tables and supplementary files (Rummagene). Names were converted to human gene symbols, whatever the organism studied; row order is not kept.

Column: main.nxml-Table_4-Constructs
Genes (11): ADCY6, ADCY5, ADCY7, ADCY9, ADCY4, ADCY2, CRYBG1, MMP11, ADCY3, USH2A, ADCY8

Column: mmc1.pdf-2-Constructs
Genes (10): ADCY6, ADCY9, ADCY2, ADCY3, ADCY1, USH2A, ADCY5, ADCY4, ADCY7, ADCY8
